Source: Rummagene, which extracts columns of genes from supplementary tables. Genes are given as human symbols even where the study used another organism, and not in the table's order.

Genes (794): PET100 SMG9 ZC3H14 LRRC63 TMF1 BSCL2 YJU2B ACYP1 RNF19A TMEM202 CAPS2 PSMC2 GSTM5 SPAG1 SNX1 PFDN1 GLB1L KCNG4 GSTT2 RANGRF TGFA RNF19B TMEM129 TAF9 CYP2U1 CRAT AK2 HACL1 MEIG1 DNAJB13 GRINA SPAG6 GFUS DIS3L ATP2B4 CHCHD6 MORN4 MKRN1 PHYHIPL PKMYT1 BBOF1 RCBTB2 GTSF1 SWI5 SEPHS2 COPS9 DRC9 TBP TMEM242 TCEANC2 PTPMT1 ASRGL1 IQCH MYO19 GPR160 ODF4 ACSS2 KHDRBS3 PPP3CA DHX30 PPP1R36 TM2D2 DNAJC5G LZTFL1 COPS4 ATXN7L3B SPG7 SYNGR4 FBXO36 TEKT2 TDRD1 ATG7 CBY1 SPRTN SPATA4 RIBC2 PDK2 DPP8 IFITM3 BTBD16 MYT1L EIF2S2 VDAC2 RCOR3 UBN1 GK2 SPATS1 HAGH SIRT2 IRAK3 UFL1 TEKT1 SHCBP1L XDH TOMM70 MDH1B FAM50B DTX3 IFT20 DCAF6 CDC42EP3 PEBP1 TMEM45B CGRRF1 BSPRY IFT122 GLYCTK FAM170A ATOH8 TTBK1 CETN1 PCBP3 FAM151B IL17RE DRC8 ATP6V1D CDKN2B AK7 FABP9 STX17 OAZ2 WDR48 PSMF1 ELOF1 WDPCP TMEM18 FBXO30 SDF2L1 DNAL4 TADA3 UBE2M TEKT3 TNFAIP2 CALM1 SLC2A8 TEKT4 CFAP210 ARRDC3 SBDS TDRD6 PAPSS2 CPTP DRC2 G6PC3 BCL2L12 DRAP1 WDR62 SDCCAG8 METTL25B DGAT1 ZFP91 LETM2 AQP9 PLAAT5 SPATA1 PPME1 SPATA6 DAZAP1 ADAM32 DNALI1 SLU7 SFMBT1 MGLL CCDC87 CRISP2 SLC30A3 MTMR6 EFCAB10 ICA1L DCTN2 TESK1 RNLS BBS4 SPDYA CAPN11 SPRYD7 CPT2 BAIAP2 MTMR9 CCDC97 PHF2 PTPDC1 PBX4 CCDC124 FXYD5 DDX25 CAGE1 PLAAT1 TCTN1 SPATA33 SCLT1 CHST1 DRC1 PSMD8 DVL1 DNAAF1 RAB8B DKKL1 CFAP126 UBE2T RSPH1 DNAAF19 TXNDC12 PDHB POMT2 SIRT5 RNASEH2A KIF27 KATNB1 LIAS NCAM1 LRRC51 EXOSC5 CAMSAP1 MAPK15 ODAD3 LRGUK SLC25A28 AUP1 DHRS7B KPNA4 CCP110 PRPS1L1 AIMP1 SPAG8 MGAT4D MCMDC2 NFKBIB PDE8A SPEF2 ZFAND4 SLC9C1 LRRCC1 BRD9 CFB ELMOD3 MORN2 CLGN TBCA PPIP5K2 DYNC2I2 TBL1XR1 CEP70 IFT22 TRIQK CREM BCL7B CCDC146 HGS ENKUR ZBTB32 HSPA4L TOX4 SCLY AMZ2 RBM11 DGCR6 LDHA FAM107B RIIAD1 DDX17 SLAIN2 POMT1 RAB11FIP2 BPI ORAI2 MORN5 AGBL5 HDGFL2 DRC7 CCDC34 CCDC92 PCSK4 NDUFB10 THEM4 SMIM14 CCDC116 INTS13 PPP3R2 FANK1 LMF2 LDHC FYCO1 FAM221A SRRD TRAM1 GALNT3 PTTG1 TMED4 HK1 GSTO2 FRS3 ACBD6 GRAMD1B MSH4 IFT81 TSGA10 FBXW9 EFCAB7 FBXO43 STK36 FAM216A NME6 CCDC7 ARL3 PDE4DIP TTLL9 ABCB6 ROGDI LYRM1 TCP11 COPS5 XPO6 TTC12 ZC2HC1C ANKRD54 SSNA1 USP20 SUCO CCDC60 ABHD8 LPXN BBS7 ALAS1 ZDHHC1 PRMT7 VCF1 MTFR1 MAK SLC25A39 POTEG OPTN TRAF2 IRF3 ANKEF1 BAD WDR31 ROPN1L NDUFAF3 SDR39U1 ODAD4 PJA2 DHRS1 ACOT7 IQCB1 ADAM2 UBTD1 MDC1 CCDC40 CDC42EP4 PHKG2 PPP1R11 MUSTN1 TCHP PSEN1 KIF3B NIT1 SEC16A VAMP4 STYXL1 DRC3 CCDC172 RING1 CATSPERT HOOK2 SPO11 AK8 TTC29 EPHA10 CLHC1 ANKRD40 IFT74 KCTD19 SPA17 BCL11A STAG3 LEF1 WDR19 CCDC42 CENPQ PIH1D1 CARD6 TBC1D5 CHRAC1 GMPR2 NR2C1 CSNK2B DNAJC3 GRAMD1C DRC4 SLC13A5 PEX3 PROK2 ARMC9 HSPB9 ZPBP DAAM1 RASSF4 HSPA2 ANGEL1 ACR TMEM175 DAXX BAZ1A MAP1LC3A FBXO15 LRRIQ3 POLL CDK5RAP3 THAP4 LMNTD2 TKTL2 DDX19B MLLT10 RB1CC1 YIPF5 YBX2 CCT6B SYCP2 TMSB10 TRIM14 YBX1 TREX1 PABPC1 AURKC DHX58 IFT80 DCAF8 POLH DNAJC27 TMEM80 CCDC148 NKIRAS2 TTLL13 ZBTB3 NXT1 COL16A1 CNTD1 SLC17A9 EML5 PPM1G RSPH9 AKAP3 SAXO4 ARSA TIPRL TPRN KDM4D INSL6 NDUFA12 DEUP1 THUMPD3 SORD NDUFV2 SNX14 MORN1 RSRC1 B3GALNT1 SELENOS CCDC39 CMTM1 PIGK LZIC NHEJ1 ODF2 CCNE2 INPP5K MYL1 STK31 DNAI3 PIWIL1 YBX3 RAD18 PGAM2 DNAAF11 STK25 NEK2 NEK4 POLE3 ANKRD42 MBD1 STOM NRDC LANCL2 HMGB2 MIF4GD GMPS PGP CCAR1 PTPA AK6 DNAI7 SUGP2 PTBP2 RFX2 ACTR10 GOLGA1 RETREG2 STAMBP ATL1 CDKL2 CATSPERD MCAT ZMYND10 RHPN1 CERS3 DLL3 IFT56 MED26 GNAO1 ZBBX ENKD1 SPCS1 DNAL1 TMEM120A SLC25A20 PLA2G2C SIL1 TRIM69 GANC FBXO3 PKDREJ ATF2 GRK4 AGO4 INO80C PDHA2 STARD6 LIMD2 PNMA1 LEKR1 LRP2BP FLACC1 SPATA22 SYCE1 KLHDC1 NME8 CCDC24 CDKN2C PCMT1 PSMA8 ECHDC1 BCL2L1 ART3 ZSWIM2 DMRTC2 TATDN3 ADAD1 LRRC27 PFKP TRMT10A OSCP1 LRRC56 MUC1 SRP14 PSMC3IP ATP6V1G1 DYNC2I1 MOK DIABLO PDZD9 KCTD7 EHBP1 UBE2J1 AGPAT3 STK39 FAM228A SYCP3 AAMDC FBXL13 RHBDD3 SYCP1 MRS2 DYNC2H1 PCM1 PKIG FKBPL PHF7 WDR93 COQ8B ZDHHC4 EFHC1 MAPKBP1 ASB4 TTC21B USP2 SPATA18 FIGNL1 FAM227B TMEM231 LCA5L NSG1 NUP35 UPF3A TESMIN NEK11 LCTL ACTR1A LYPD4 TAF1B USP8 CALM3 SIRAL2 IFT57 RABEPK CPT1B ELOB ZMYND12 LYAR HIRIP3 LRRC9 ZNHIT2 DNAAF6 DRC5 ANKS3 CFAP52 NPRL3 MNS1 TTC8 SAMD15 NUP210L CKLF NECTIN3 DDIT3 IK ARMC3 DNPEP NTPCR ARFGAP3 CEP63 NME7 SPESP1 LRRC46 DPCD MED24 BTBD1 NUDT18 HDGFL1 PTPN20 LCN2 TSACC FGFR1OP2 GGN TARS2 NGLY1 GABARAP NXN RPL39L LARP1B FAM178B LRRC34 NPHP1 KLHL7 WDR83 CHDH FBXW5 DNAJC4 CYB561A3 NSUN7 CCDC175 TSPYL4 CRCP ID4 FAM227A GPR19 ACRBP ENO4 PEX16 UBXN6 PFN4 DNAJB6 FAM186B WWOX GPS2 KAT8 IFT172 GGA1 MYCBPAP FBP1 ABCA5 GTF2B TRAFD1 ATXN2L PGK2 RNF166 CHRNE CEP131 UBL7 GFPT1 CNTLN ACTL7B CCNC MPZL2 STRADA ARL6IP6 ASB3 CDCA8 DNAJB2 RSPH10B TMEM214 STPG2 B4GALT7 POM121L2 AQP11 KIF9 SSX2IP DYRK1B ITGB3BP GPS1 STX11 TSGA10IP BBS1 SSMEM1 ILF3 MPC2 SNRNP35 CNNM4 RASD1 FAM229B AHI1 PSIP1 MANEA IFT43 ERLEC1 PDE10A SPATA24 DYNLT2B PHOSPHO2 MTG2 HSPB6 NCBP1 QKI GOPC DNAAF4 TMEM38B TSNAXIP1 RNF32 DYNC2LI1 NUP62 RPGRIP1L SPAG16 PPP1R42 ATG9A MICAL2 LRRC36 RDH11 DEDD ABCC12 TMEM232 EFHB GSK3A DNAAF2 CATSPER2 DNAH1 COX6B2 GBF1 GTF2A1L RASSF1 MYBL1 POLR3GL MTCH2 MEIOB PLEKHA5 BRDT PMPCB PACRG NR2C2 PIH1D2 UBXN10 IQUB CCHCR1 CCDC181 NKAPL JRKL BOLA3 DNAJC15 UBXN11 COX8C RNF167 EXOC8 TCEA2 SRSF12 GMCL1 LRRC71 CALM2 ZCCHC2 NPM2 DAW1 CDKL3 STX8 IFT46 GPR137 ZMYND15 RARS2
Column: mmc3.xlsx-Rat_Mouse_Spc-Unnamed_1
Caption: Table S2. Rat, Mouse, Human Spermatogonial Gene Ontology Analyses, Related to Figures 1G, 4E, 4F, and 5C

Genes (76): IGF2BP2 CHN1 MKRN1 UBA52 EGR4 IRX2 COPRS NACC2 HOPX ID2 COX5B MGST3 GADD45GIP1 MYL12B TPBG CDK17 ARID3B EIF3F NOC4L ISG15 JAK1 RPL18 SFMBT1 RBFOX3 RACK1 TUBA1B PIWIL2 CSNK1E FTH1 HBP1 ASB9 PRDX6 FGFR3 BIN1 VGLL4 MAGEC2 SRPK2 CHEK2 FSD1 SATB1 ZFAND3 PRKAR1A DBN1 PHGDH SERPINI1 CDCA7L AKR1B1 ENHO AIG1 BLVRA FOXP1 TECR UTF1 CSNK2A1 PIWIL4 ZBTB16 KLF7 GNAQ TCF7L2 GRN NANOS3 RAB11B TCF3 PBX1 IRF2BPL EIF3H SSBP3 UPP1 HEY1 AIP ARL3 SIAH2 CTXN1 ANXA11 ID1 GPX4
Column: mmc3.xlsx-Rat_Mouse_Human_USg-USg_Rat_Human_Enriched
Caption: Table S2. Rat, Mouse, Human Spermatogonial Gene Ontology Analyses, Related to Figures 1G, 4E, 4F, and 5C

Genes (26): HEBP2 KMT2C ARID4A ANXA2 SMARCA1 PPM1J TPM2 LY6E FST LDHB S100A10 SCARB2 ROR2 KRT18 TUBA1A RAB4A CD74 GNAS IDH2 SPRY1 VIM NAALAD2 ATXN1 MSL3 PMAIP1 ZEB2
Column: mmc3.xlsx-Rat_Mouse_Human_USg-USg_Mouse_Human_Enriched
Caption: Table S2. Rat, Mouse, Human Spermatogonial Gene Ontology Analyses, Related to Figures 1G, 4E, 4F, and 5C

Genes (11): TC2N MOBP PRDM9 CHRDL2 PPP4R4 BAZ1A CGREF1 DCAF10 VAMP2 BNIP3 CDC14A
Column: mmc3.xlsx-Rat_Mouse_Human_DSg-DSg_Rat_Mouse_Human_Enriched
Caption: Table S2. Rat, Mouse, Human Spermatogonial Gene Ontology Analyses, Related to Figures 1G, 4E, 4F, and 5C

Genes (49): DHRS4 ZFHX4 DOC2A DYNLT3 FBXO24 ZBBX IQUB LAMP3 CMTM1 CPEB4 TRIM69 CFAP210 PLCH1 MAP6 DNAAF11 CNTN4 ATG4D ATP1A4 LAIR1 REC8 TMEM126A ZFPM2 PRPS1L1 DNAAF4 CCDC27 RO60 AHRR DRC9 EMC7 TNFAIP6 ERBB3 CHST1 TSGA10IP SLC2A8 RNF148 ADCK2 PDE1A GK STAMBPL1 FRK CRISP1 FSCB G0S2 MYCBPAP TEKTL1 LRRC73 CATSPER2 CHPT1 IRAG1
Column: mmc3.xlsx-Rat_Mouse_Human_DSg-DSg_Rat_Human_Enriched
Caption: Table S2. Rat, Mouse, Human Spermatogonial Gene Ontology Analyses, Related to Figures 1G, 4E, 4F, and 5C

Genes (73): CRAT SNCA TRPT1 STK32C COX6B2 TEX261 OTUD6A MEIOC LY6K RND2 RPS27L TEX26 KCNMA1 YTHDC2 YBX2 ESX1 OSBP2 SEC61B DNAJC4 PAIP1 RCN2 PRSS50 CCNE2 SLC9A5 DMRTB1 PCSK1N NDUFA12 SLC25A37 MLF1 STEAP1 P4HTM OVOL1 OXCT1 CDKN2C P3H1 AQP11 CRYBG3 SNX16 PXYLP1 CAMK4 DECR1 MEI1 SPAG4 PPP1R36 SORL1 ATG9B ADSS1 TRIM17 GAL3ST1 EXT2 DPEP3 PDXK HTRA2 CDH2 MAD2L2 NRIP3 TTC39A RFX2 CRIP2 SLC35B2 SDF2L1 CD63 MED30 TESMIN NTRK3 BRPF3 DMKN MLF2 DPY19L2 TMEM9 ST6GALNAC2 CPTP PXDN
Column: mmc3.xlsx-Rat_Mouse_Human_DSg-DSg_Mouse_Human_Enriched
Caption: Table S2. Rat, Mouse, Human Spermatogonial Gene Ontology Analyses, Related to Figures 1G, 4E, 4F, and 5C

Genes (42): GRK4 DNAL1 TESMIN CCDC172 LDHC SPDYA RPL39L SHCBP1L PTPMT1 NEK2 FAM229B ZPBP LRRIQ3 IFT81 FAM228A SNX14 COX8C MPC2 BAZ1A CLGN SPATA22 MORN2 CCT6B ART3 HSPA2 ARFGAP3 CCDC181 CKLF LCA5L LYPD4 NKAPL CALM2 DYNC2H1 GGA1 CCP110 SPAG16 SYCP1 MTCH2 MDC1 SUGP2 STK31 FAM216A
Column: mmc3.xlsx-Rat_Mouse_Human_Spc-Spc_Rat_Mouse_Human_up_2-3_uP_3-4_Enriched
Caption: Table S2. Rat, Mouse, Human Spermatogonial Gene Ontology Analyses, Related to Figures 1G, 4E, 4F, and 5C

Genes (80): HMGB2 NPRL3 ACTR10 AQP11 TRAFD1 PCBP3 TRMT10A CPT2 MCMDC2 SYCP2 TMEM38B BBS4 PSMA8 DAAM1 TMF1 PIGK MYT1L UFL1 ABCA5 ACSS2 SDF2L1 IFT57 PEX3 SPESP1 SPO11 HOOK2 CDKN2C DYNLT2B PJA2 ATXN2L BBS7 SYCP3 RNF32 ATP6V1D RCOR3 CATSPER2 PKMYT1 PSMC3IP MEIOB EIF2S2 SUCO PCM1 LZIC UBE2T EFCAB7 TCEANC2 POMT1 TMEM80 EHBP1 TCTN1 IQCB1 TIPRL CCAR1 CNTLN STAG3 IFT20 IQCH STOM CNTD1 STK25 MYBL1 KCTD19 SRP14 SYCE1 DMRTC2 KLHL7 AAMDC CCNE2 OAZ2 MSH4 SDR39U1 CCNC MTFR1 SDCCAG8 PHYHIPL MBD1 MTMR9 LRRC36 SYNGR4 PPIP5K2
Column: mmc3.xlsx-Rat_Mouse_Human_Spc-Spc_Rat_Mouse_Human_up_2-3_Enriched
Caption: Table S2. Rat, Mouse, Human Spermatogonial Gene Ontology Analyses, Related to Figures 1G, 4E, 4F, and 5C

Genes (207): PET100 FAM221A DNAL4 BAD ADAD1 AGBL5 CCDC34 IFT122 TTC12 MLLT10 DNAAF11 ELOB DKKL1 BRDT DNAJC5G CCDC146 SSNA1 DCTN2 SPAG1 SAMD15 OSCP1 INO80C RB1CC1 DNAAF1 GPR137 CCDC92 AK6 OPTN ELOF1 COX6B2 DRC8 MGAT4D DNAJC15 NDUFAF3 PTBP2 PFN4 MOK TBCA NME7 DNAJB2 MORN5 PGK2 UBN1 IQUB RASSF1 DNAI7 PGAM2 PNMA1 DRC7 WDR62 CCDC42 GRINA CRAT RSPH1 CFAP210 MKRN1 DNAJC27 KHDRBS3 ODF4 ARMC3 ODAD4 PEBP1 KIF9 LRRCC1 NEK4 CALM3 SPATA33 ZBTB32 CFAP52 CAPN11 DRC1 ACYP1 PHKG2 PHF7 PSIP1 NEK11 GALNT3 NUP62 FBXW5 YBX2 ZC3H14 LEKR1 THUMPD3 TDRD6 ZC2HC1C FBXO43 ZFAND4 DNAI3 PIWIL1 UPF3A DRC9 TSACC TKTL2 DHX30 TCP11 IK CCDC24 GLB1L PKIG LRRC46 DDX25 AMZ2 SELENOS PRPS1L1 DYNC2I1 ODF2 RANGRF MYCBPAP ARL3 IFT22 YBX1 CDC42EP3 PIH1D2 DDX17 MCAT PGP ADAM2 LDHA TSGA10 FANK1 RPGRIP1L DEUP1 SPATA24 DYNC2I2 GTSF1 CATSPERT TSNAXIP1 KDM4D DAW1 DYNC2LI1 PIH1D1 MEIG1 GMPS CCDC39 CETN1 TDRD1 STARD6 DPCD ACR PCSK4 SMIM14 ASRGL1 HAGH TMEM120A DNAAF4 NDUFB10 AURKC GK2 ARMC9 TMEM232 RFX2 SFMBT1 COPS5 COPS9 HDGFL1 ZFP91 SBDS SPRTN UBXN6 LZTFL1 PPM1G DAZAP1 CEP70 PSMD8 RSPH9 EFHC1 CCDC7 IFT74 BTBD1 PPP1R42 ZMYND10 DDIT3 ACRBP DNALI1 DRC2 YBX3 CERS3 SPAG8 ENKD1 PROK2 RIBC2 SPA17 EFCAB10 SPATA4 PFKP CCHCR1 LARP1B PPP1R36 PLAAT1 PDHA2 TXNDC12 RETREG2 LYAR WDR48 LRRC27 SPAG6 HSPA4L TAF9 NPHP1 MNS1 PTTG1 TTC29 NDUFA12 MDH1B PPP3R2 DDX19B ROPN1L
Column: mmc3.xlsx-Rat_Mouse_Human_Spc-Spc_Rat_Mouse_Human_up_3-5_Enriched
Caption: Table S2. Rat, Mouse, Human Spermatogonial Gene Ontology Analyses, Related to Figures 1G, 4E, 4F, and 5C

Genes (466): UMPS SCAF11 SLC24A2 ACTRT2 RIC8B CTNNB1 PLPPR4 PLXDC1 DAO MCCC2 H1-3 HTR7 SLC25A5 SLC14A1 ZBTB14 LRRC8D ERCC3 DDX27 NCAM1 ETV4 LLPH ARSB ECE1 IQSEC2 RBL2 TMCC3 TMEM17 GOT2 IGF2BP2 AJAP1 TRAF3IP2 TMEM232 XPNPEP1 CAND1 F3 PSIP1 UNC13B TBX1 ETNK1 ELAC2 ZWINT CORO1C SGK1 RAB33B SNTG1 GRID2IP CDKN2AIP DEPDC5 EPS8L2 ERH CAMK2N1 MMD HIBCH SPATA13 RND2 NEBL MRPL23 CNOT11 SOX11 CALB1 PHYKPL PIWIL4 MRPS18A RIN3 GSTA4 SEZ6L SPACA4 CDC6 NEU1 BSG VAMP3 CEP83 RUNX1 DHX33 LYL1 CCN2 LAMA1 EIF4E3 FRY PTPRM NFIL3 DDO RALGPS2 PFKFB3 HAND1 PPP1R36 SELENOK RBMS1 HOMER1 CENPF RAB13 P2RX4 VDAC3 PRICKLE1 RFC5 CABP1 PDE4DIP BMP4 REV1 TOP1 FBXO7 CCNL1 CMTM8 SIPA1L2 SPRED2 TRIM67 KPNA4 DOK5 KCNK2 EPC2 PELI2 ZBTB24 TGFBR2 RPL14 MAPK4 VPS4B UBASH3B GREM1 MAX SLC15A4 LYPLA1 DISC1 VRK1 SHPRH FHIP1A THRB ETF1 BMAL1 FGFR1 MDM2 ZDHHC20 CYFIP2 LAMB3 FXN IGSF21 SCML4 TKT PDZD2 PHF8 MYOM2 SPOCK3 ABL1 CHST11 ANTXR1 FCGR1A CTBP2 FOXP2 ABCC4 PIWIL1 MPHOSPH6 MFAP3 HEXIM2 LY6G6D ZMYM1 GTF2E2 TOB1 GPR155 PITX2 LPAR6 RPLP1 RPS6KB1 HMGA1 AMN RSU1 SEC23IP ENPP6 SLC25A33 SPACA1 CMTR2 TMEM200C BAIAP2L1 MINK1 ISCU MSMB PSEN2 CCDC174 OLA1 BCL7B FAM168A UBL3 FOXP1 DKC1 RNF6 UST SOWAHC OXNAD1 TAB1 STX18 EIF4A3 ADIPOQ DCAF11 GPRC5C UGCG RGCC HCK CCNT2 ASS1 PTGR3 CDCA7L NCAM2 EIF5 CNOT6L GFRA1 CACNA2D3 CDK6 NUDT5 RAB14 UBR4 SFXN1 ZSCAN10 G0S2 LAMP5 HOXC12 CALML3 PRKACB SLC37A1 PHF12 DTNB TSPAN5 AKAP1 SOX2 PAX6 EGLN3 CLDN23 ECT2 EFNA1 NOTO SMAD6 SMARCD1 DLGAP4 UACA PIGW CLVS1 CDH26 SLC4A4 WIPF3 ANXA1 PALM2AKAP2 CLN8 CDCA2 CMSS1 NAA50 CD24 IPO9 SH3RF1 MCM7 SLC19A2 IRS1 UBR1 IFFO2 SOCS3 EPB41L4A OBI1 EIF2D ANKS1A POGK MTUS2 SNX2 ATXN1 LHX5 TTC33 STX16 RPL31 ASIC2 ADO PLAC8 SLC7A5 KIF26A SALL1 TLE4 MCMDC2 MANBA USP8 GPR12 NKX6-1 GP5 EYA2 FBXO41 EVA1A ARHGEF3 PHB1 PNRC1 SLC6A3 AMBP SLC4A1 TMEM230 LRRC2 ADAMTS2 VPS54 NOS1 RIN2 HSBP1 CPNE5 NTN1 SOX8 EPM2A TLE3 TARDBP LAMTOR2 ACVR2A TMEM156 OTULINL NUP153 NDUFV3 FARP1 ESRRG TERF2IP ITPRIPL1 LDHAL6B SLC38A1 LBX1 WNT5B RNF24 SNTB2 DHX8 ASB18 NANOS2 CAMTA1 SUCLG1 UGGT1 CNOT8 AP1M1 TMOD2 ECHS1 MOCS2 PDE3A ZKSCAN1 TXNIP ARHGEF16 GNA12 SLC39A11 MOB1B TMEM158 BTBD16 LMNTD1 PAPSS1 INO80D REST SP7 MYCN MBNL2 SRPX BCHE DTNBP1 RNF182 FUT8 FICD GPR83 SMTN ERG BICC1 NUP58 TBC1D7 SLC1A1 HINT3 MAP2K6 LASP1 HIPK2 TJP2 PSMD7 EMX2 KCNG4 FOXO3 PPP4R1 PRKAB1 HSPH1 GCH1 PDZRN3 CEBPA RTKN2 MRPL45 SEPTIN9 TAL1 CHD1 MEF2A ODC1 KPNA3 DUSP6 LAT2 ZFAND3 SMIM15 METTL24 KIRREL1 PPP3R1 ACTG1 MYH14 CXCR4 KRT75 ARRB2 QKI PXDN EZR CIT BCL6 PHLDA1 SMAD1 AKR7A3 RAP2A AFF3 GALNT2 BCAT1 SP4 STS PTGER2 MTX2 USP15 LRRC71 FAM20A PTGR2 XPO7 HK2 WAC HEXB ADIPOR2 SDC4 FNDC1 PIM3 KY HNRNPK TIMP3 BICDL1 CCDC63 CACNA1A HNF1B RAD54L2 ABCG1 TIMM9 PANX1 MYO1E LRRIQ3 WWC2 SLC25A4 SLC13A4 BEND7 PDE12 TFAP4 MELK STK24 CREBRF NRBF2 LRRC49 NR2C2 PCP4L1 CDK17 NDRG2 CD82 PPA2 EEA1 UQCRFS1 FOXD1 ARRDC2 SLC45A1 LIF RWDD4 CCDC40 DSCAM LAPTM4A BLOC1S4 PSMA7 PPP1R21 SLC39A8 CPSF1 SORCS3 MRPS16 ETV5 PARVG
Column: mmc3.xlsx-Rat_USg_Foxa2_Chip-Seq-Unnamed_1
Caption: Table S2. Rat, Mouse, Human Spermatogonial Gene Ontology Analyses, Related to Figures 1G, 4E, 4F, and 5C

Paper: PMC7797946 (part 5 of 5)
